Paper: PMC8852355
Gene lists read by software from the paper's tables and supplementary files (Rummagene). Names were converted to human gene symbols, whatever the organism studied; row order is not kept.

Column: v1.xml-Table_1-Receptor
Genes (7): NOD2, CD209, TLR2, TLR3, TLR9, TLR7, TLR4
